Gene lists read by software from the paper's tables and supplementary files (Rummagene). Names were converted to human gene symbols, whatever the organism studied; row order is not kept.

Genes (27): SLC16A14 CYP3A5 CYP1A1 IL23A TNFSF14 SLC30A2 IL6 CXCL1 NFIL3 CXCL8 CXCL3 SLC16A9 IL11 SOCS1 SLC6A13 IL12A SOCS3 NFKBIE CCL20 NFKBIA SLC22A15 SLC30A1 CXCL2 CYP27B1 TNFAIP3 NFKB2 SLC16A6
Column: v1.xml-Table_1-Gene_Name

Paper: PMC2963707
